Paper: PMC13578118
Source: Rummagene, which extracts columns of genes from supplementary tables. Genes are given as human symbols even where the study used another organism, and not in the table's order.

Column: v1.xml-Table_1-Abbreviation
Genes (18): MX1, CRP, PTPRC, IL4, PTGDR2, IRF7, IFITM3, IL17A, IL9, ISG15, IL5, STAT1, IVNS1ABP, CPSF4, IL13, IFIT1, IFIT2, IL6
